Paper: PMC9208291
Gene lists read by software from the paper's tables and supplementary files (Rummagene). Names were converted to human gene symbols, whatever the organism studied; row order is not kept.

Column: Table_6.DOCX-0-Gene
Caption: as previously described (35). Oligonucleotide sequences used in the RT–qPCR assays are displayed in **Supplementary Table 6**  Click here for additional data file
Genes (5): EIF2AK2, IFI16, MX1, IFNAR1, TBK1

Column: Table_7.DOCX-0-SYMBOL
Caption: TLR8 and TLR9 were also positively regulated in whole blood cells of ENL patients (**Supplementary Table 7**)  Click here for additional data file
Genes (76): FADD, STAT2, HLA-B, IRF2, HSP90AB1, IFIT2, IFNAR1, IP6K2, CNOT7, HLA-F, ZBP1, UBE2K, IRF6, IKBKE, IRF8, OASL, JAK1, EGR1, IRAK1, HLA-A, YTHDF2, USP18, TBK1, IRF9, IFNAR2, CACTIN, MYD88, IRF3, ADAR, GBP2, IFI6, NLRC5, CDC37, ISG20, IRF1, PTPN11, TREX1, OAS3, IFITM3, TTLL12, MX2, RNASEL, IFIT3, YTHDF3, HLA-E, ISG15, OAS2, HLA-C, MAVS, PTPN6, STAT1, ABCE1, HLA-G, IFITM2, IFI27, IFI35, IRF4, LSM14A, XAF1, IRF5, IFITM1, PTPN1, BST2, TRIM6, SP100, PTPN2, SAMHD1, OAS1, RSAD2, TYK2, IRF7, MUL1, MX1, PSMB8, METTL3, IFIT1
